Source: Rummagene, which extracts columns of genes from supplementary tables. Genes are given as human symbols even where the study used another organism, and not in the table's order.

Genes (2294): A2ML1 AAGAB AATF ABCA12 ABCA4 ABCC1 ABHD11 ABHD17C ABHD3 ACACA ACAD9 ACBD3 ACBD6 ACOT11 ACOT4 ACOT7 ACOT8 ACP1 ACP6 ACSL3 ACTB ACTG1 ACTL6A ACTN4 ACTR3 ACTRT3 ACY1 ACYP1 ADA ADAM21 ADAM8 ADAM9 ADAP1 ADGRF1 ADGRF4 ADGRG1 ADGRG6 ADGRG7 ADIPOR1 ADIPOR2 ADK ADM ADORA2B ADRA1B ADSS2 ADTRP AFAP1L2 AFG2A AGFG1 AGK AGMAT AGO2 AGPAT5 AGPS AGR2 AHSA1 AIFM2 AIMP2 AJUBA AK2 AKAP1 AKR1C3 AKR1E2 ALAS1 ALDH18A1 ALDH3B2 ALDOA ALDOC ALG10 ALG11 ALG3 ALG8 ALPP ALYREF AMIGO2 AMMECR1 ANAPC1 ANAPC10 ANAPC11 ANKLE2 ANKRD22 ANKRD27 ANKRD37 ANKS4B ANLN ANO1 ANP32A ANP32E ANXA2 ANXA3 ANXA8L1 AP1S3 AP2B1 AP2S1 APLN APOBEC3B APOL1 AREG AREL1 ARF6 ARFGEF2 ARHGAP11A ARHGAP32 ARHGAP39 ARHGAP5 ARHGEF39 ARHGEF5 ARL4A ARL6IP1 ARL6IP6 ARPC2 ARPC3 ARPC5L ARRDC1 ASAP2 ASCC1 ASF1B ASPH ASPHD1 ASPHD2 ASPM ATAD2 ATAD3A ATAD5 ATG12 ATG16L1 ATIC ATL2 ATL3 ATP1B3 ATP23 ATP2C1 ATP5F1E ATP5MC3 ATP5MF ATP6V1C2 AUNIP AURKA AURKB AVL9 AVPI1 B3GNT3 B3GNT4 B3GNT5 B4GALT3 B4GALT5 BAG5 BAIAP2L1 BAK1 BARD1 BAX BAZ1A BCAP31 BCAR3 BCCIP BCL10 BCL2L1 BCL2L12 BCL2L14 BDH1 BID BIK BIRC5 BLCAP BLM BLOC1S4 BLVRB BLZF1 BMAL2 BOLA3 BOP1 BORA BPNT1 BRCA1 BRCA2 BRCC3 BRD7 BRI3BP BRIP1 BRIX1 BRMS1 BTBD10 BUB1 BUB1B BUB3 BUD13 BUD23 BUD31 BYSL BZW1 BZW2 C17orf75 C19orf33 C1D C1GALT1 C1orf116 C1orf226 C1orf74 C3orf52 C4orf46 C5orf22 C5orf34 C7orf57 C8orf33 C8orf76 C9orf40 CA9 CABLES2 CABYR CACUL1 CACYBP CAD CALM2 CALR CANT1 CAPRIN1 CAPRIN2 CAPZA1 CARD14 CARD19 CARMIL1 CARS1 CASP10 CASP2 CASP3 CASP7 CASP8 CATSPER1 CBLC CBX3 CBY2 CCDC127 CCDC138 CCDC15 CCDC150 CCDC167 CCDC18 CCDC34 CCDC43 CCDC51 CCDC77 CCL20 CCNA2 CCNB1 CCNB2 CCND1 CCNE1 CCNE2 CCNF CCNI2 CCNJL CCNK CCNO CCT2 CCT3 CCT4 CCT5 CCT6A CCT7 CCZ1B CD109 CD2AP CD47 CD55 CD58 CDA CDC123 CDC20 CDC23 CDC25A CDC25B CDC25C CDC45 CDC6 CDC7 CDC73 CDCA2 CDCA3 CDCA4 CDCA5 CDCA7 CDCA7L CDCA8 CDCP1 CDH1 CDH3 CDK1 CDK2 CDK2AP2 CDK5 CDK5RAP1 CDK6 CDK7 CDKN2D CDKN3 CDS1 CDT1 CEACAM1 CEBPG CELSR1 CENPA CENPE CENPF CENPH CENPI CENPK CENPL CENPM CENPN CENPO CENPP CENPQ CENPU CENPV CENPW CEP128 CEP152 CEP295 CEP43 CEP55 CEP72 CEP76 CEP78 CEP85 CEP89 CERS6 CETN3 CFAP20 CFAP20DC CFAP263 CFAP45 CFL1 CGAS CGN CHAC2 CHAF1A CHAF1B CHCHD1 CHCHD2 CHCHD3 CHCHD4 CHCHD7 CHD1L CHEK1 CHEK2 CHML CHMP1A CHMP2A CHMP4B CHMP4C CHORDC1 CHRAC1 CHRNA5 CHST6 CHTF18 CIAPIN1 CIART CIB1 CIP2A CISD2 CIT CKAP2 CKAP2L CKAP5 CKLF CKS1B CKS2 CLCA2 CLDN12 CLDN4 CLDN7 CLIC1 CLIC3 CLMB CLPB CLPTM1L CLSPN CMAS CMC1 CMC2 CMSS1 CMTM1 CNIH4 CNNM4 CNOT1 CNOT10 CNOT11 CNOT6 CNOT9 CNTNAP2 COA4 COA6 COASY COG4 COL7A1 COLGALT1 COMT COP1 COPG1 COPS5 COPS6 COPS7B COPZ1 COQ2 COQ3 CORO2A COX17 COX5A COX5B COX6B1 COX6B2 COX6C COX7A2 COX7C COX8A COXFA4L3 CPAP CPNE1 CPOX CPSF2 CPSF3 CPSF6 CRABP2 CREG2 CRIP1 CRKL CRNKL1 CRYBG2 CS CSE1L CSNK2A2 CSTB CSTF1 CSTF2 CSTF3 CT83 CTAGE6 CTCFL CTNNBL1 CTPS1 CTSA CTSV CXorf38 CYB5B CYC1 CYCS CYP2B6 CYP51A1 CYRIB DAD1 DARS1 DARS2 DBF4 DBF4B DBI DCAF13 DCLRE1B DCPS DCTPP1 DCUN1D5 DDA1 DDIAS DDX1 DDX10 DDX11 DDX18 DDX21 DDX27 DDX39A DDX47 DDX52 DEDD DEDD2 DEK DENND10 DEPDC1 DEPDC1B DERA DERL1 DFFA DGAT1 DGAT2 DGUOK DHCR7 DHFR DHRS11 DHX8 DIAPH1 DIAPH3 DIP2B DKC1 DKK1 DLAT DLG1 DLG5 DLGAP5 DLX4 DMBX1 DMC1 DMKN DNA2 DNAAF10 DNAAF5 DNAJA3 DNAJA4 DNAJB11 DNAJC2 DNAJC5 DNAJC7 DNAJC9 DNASE1L1 DNM1L DNMT1 DNMT3B DNTTIP1 DOLPP1 DONSON DPAGT1 DPCD DPH2 DPM1 DPP3 DPY19L1 DPY30 DQX1 DR1 DROSHA DSC2 DSCC1 DSG2 DSG3 DSN1 DTD1 DTL DTX3L DTX4 DTYMK DUS4L DUSP11 DUSP12 DUT DYNC2I2 DYNLT1 E2F1 E2F2 E2F5 E2F7 E2F8 EAF1 EARS2 EBNA1BP2 EBP ECHS1 ECT2 EED EEF1E1 EFCAB11 EFHD2 EFNA4 EFNB1 EFNB2 EFTUD2 EGFR EGLN3 EHF EI24 EIF1 EIF1AD EIF2AK1 EIF2AK2 EIF2B2 EIF2B5 EIF2S1 EIF2S2 EIF3B EIF4A3 EIF4E2 EIF4G1 EIF6 EIPR1 ELAVL2 ELF4 ELL3 ELMO3 ELOC ELOVL1 ELOVL6 EMC1 EMC2 EMC8 EMC9 EME1 EMG1 ENDOG ENO1 ENO2 ENOPH1 ENY2 EPCAM EPHA1 EPHA2 EPHX4 EPN3 EPPK1 ERCC6L EREG ERG28 ERH ERI1 ERI2 ERLIN1 ERMP1 ERO1A ESCO2 ESPL1 ESPN ESRP1 ESRRA ETFA ETFB ETHE1 EXO1 EXOC1 EXOSC1 EXOSC2 EXOSC4 EXOSC5 EXOSC7 EXOSC8 EXPH5 EYA3 EZH2 EZR F11R F12 FA2H FAAP24 FABP5 FADD FAF1 FAF2 FAM110A FAM111B FAM120A FAM199X FAM209A FAM241B FAM24B FAM50A FAM81A FAM91A1 FANCA FANCB FANCD2 FANCE FANCG FANCI FANCL FAR2 FARSA FARSB FASTKD1 FASTKD2 FASTKD4 FBL FBXL6 FBXO22 FBXO45 FBXO46 FBXO5 FBXW9 FDFT1 FDPS FEN1 FERMT1 FGFBP1 FHAD1 FHDC1 FHIP1A FIGNL1 FIP1L1 FIRRM FKBP3 FKBP4 FLAD1 FLNB FLVCR1 FMN1 FN3KRP FNDC11 FOSL1 FOXA1 FOXD1 FOXJ1 FOXL2 FOXM1 FRMD5 FSAF1 FSCN1 FUBP1 FUNDC1 FUT8 FXYD3 FXYD5 FZD5 FZD6 G2E3 G3BP1 G3BP2 GABPB1 GAD1 GALE GALK2 GALNT12 GALNT14 GALNT2 GALNT3 GALNT6 GALNT7 GAN GAPDH GAR1 GARIN5B GART GATAD2A GBP6 GDE1 GDPD3 GEMIN6 GEMIN7 GEN1 GFUS GGCT GGH GHITM GID8 GINS1 GINS2 GINS3 GINS4 GIPC1 GIT1 GJB3 GJB4 GJB5 GJB6 GLE1 GLMN GLRX2 GLRX3 GLRX5 GNB1L GNG5 GNL2 GNL3 GNPAT GNPNAT1 GOT2 GPD2 GPI GPN1 GPR180 GPR19 GPR3 GPR39 GPR87 GPRC5A GPRC5D GPSM2 GRB7 GRHL1 GRHL2 GRHL3 GRK6 GRPEL1 GRPEL2 GRTP1 GSDMB GSDMC GSKIP GSS GSTCD GSTO1 GSTO2 GSTP1 GTF2E1 GTF2F2 GTF2H3 GTF2IRD1 GTF3C2 GTF3C3 GTF3C4 GTPBP10 GTPBP4 GTSE1 GUK1 GYS1 H1-0 H1-2 H1-3 H1-4 H1-5 H2AC11 H2AC14 H2AC16 H2AC17 H2AC20 H2AC21 H2AC25 H2AC6 H2AC7 H2AC8 H2AX H2AZ1 H2AZ2 H2BC11 H2BC12 H2BC13 H2BC14 H2BC15 H2BC17 H2BC18 H2BC21 H2BC26 H2BC3 H2BC5 H2BC9 H3C10 H3C2 H3C4 H3C7 H4C8 H4C9 HACD2 HAPLN1 HARBI1 HARS2 HAS3 HASPIN HAT1 HAUS5 HAUS6 HAUS8 HAVCR1 HCAR1 HCCS HDAC1 HDAC2 HDAC8 HDGF HDIP1 HELLS HENMT1 HERC4 HES5 HIKESHI HINFP HINT1 HJURP HK1 HK2 HLTF HMBS HMCES HMGA1 HMGA2 HMGB2 HMGB3 HMGCS1 HMGN1 HMGXB4 HMMR HNRNPA2B1 HNRNPAB HNRNPF HNRNPL HOXA10 HOXA13 HOXB13 HOXB7 HOXB8 HOXB9 HPCAL1 HPDL HPGD HPRT1 HPS3 HPSE HR HRH1 HROB HSP90AB1 HSPA14 HSPA4 HSPA9 HSPD1 HSPE1 HSPH1 HTATIP2 HTATSF1 HTR1D HUS1 HYAL3 HYLS1 IARS1 IARS2 IBSP ID1 IDH1 IER5 IFI27 IFITM1 IFT25 IFT56 IGF2BP1 IGF2BP2 IGF2BP3 IGFL1 IGSF3 IGSF9 IL1A IL1R2 IL1RAP IL1RN IL20RB IMMT IMPDH1 INAVA INCENP ING1 INO80C INSIG2 INTS13 INTS14 INTS4 INTS7 INTS8 IPO4 IQGAP3 IRAK1 IRAK2 IRF6 ISG15 ISY1 ITCH ITGA2 ITGA3 ITGA6 ITGB3BP ITGB4 ITPR3 IWS1 JMJD4 JOSD1 JPH1 JPT1 JRK JRKL JUP KARS1 KBTBD2 KCMF1 KCNK1 KCNK6 KCNN4 KCTD14 KCTD5 KDELR2 KDELR3 KDM1A KGD4 KHDRBS1 KIAA1549L KICS2 KIF11 KIF14 KIF15 KIF18A KIF18B KIF20A KIF20B KIF22 KIF23 KIF24 KIF2C KIF4A KIF5B KIFC1 KLF5 KLHL12 KMT5A KNL1 KNOP1 KNSTRN KNTC1 KPNA1 KPNA2 KPNA4 KPNB1 KRAS KREMEN2 KRT14 KRT15 KRT16 KRT17 KRT18 KRT19 KRT6A KRT6B KRT6C KRT7 KRT8 KRT80 KRTCAP3 KYAT1 KYNU L2HGDH LAD1 LAMA3 LAMB3 LAMC2 LANCL3 LAP3 LASP1 LCLAT1 LCOR LDAH LDHA LEMD1 LETM1 LETM2 LGALS3 LGALS3BP LIG1 LIN54 LIN9 LIPH LLPH LMNB1 LMNB2 LMTK3 LNPK LONRF3 LPAR5 LPCAT1 LRATD1 LRATD2 LRFN4 LRIF1 LRP11 LRP5 LRP8 LRPPRC LRR1 LRRC1 LRRC34 LRRC42 LRRC57 LRRC59 LRRC8E LSG1 LSM12 LSM3 LSM4 LSM5 LSR LTBR LY6D LY6E LY75 LYAR LYPD3 LYPD5 LYPLA1 MAB21L4 MACC1 MACROH2A1 MAD1L1 MAD2L1 MAGEB1 MAGOH MAGOHB MAL2 MALL MANF MAP2K1 MAP3K9 MAP4K4 MAPK15 MAPK6 MAPKAPK5 MARCKSL1 MARK2 MARVELD2 MASTL MBD4 MBOAT2 MCCC2 MCM10 MCM2 MCM3 MCM4 MCM5 MCM6 MCM7 MCM8 MCTS1 MCU MCUR1 MDH2 MEAK7 MECR MED10 MED15 MED24 MED30 MED6 MED8 MELK MELTF MEMO1 MET METAP1 METTL21A METTL2A METTL2B METTL5 METTL8 MFSD6 MGAT4B MGME1 MGST1 MGST2 MICAL2 MICALL1 MICOS10 MIEN1 MIF MIMS1 MIS18A MISP MITD1 MIX23 MKI67 MLF1 MLPH MMP12 MMS19 MMS22L MNAT1 MND1 MNMIP1 MOB4 MOCOS MOCS3 MORC2 MPHOSPH6 MPHOSPH9 MPZL3 MRE11 MREG MRGBP MRM1 MRM2 MROH6 MRPL1 MRPL10 MRPL11 MRPL12 MRPL13 MRPL14 MRPL15 MRPL17 MRPL19 MRPL21 MRPL22 MRPL27 MRPL3 MRPL30 MRPL35 MRPL36 MRPL37 MRPL44 MRPL47 MRPL48 MRPL51 MRPL52 MRPL58 MRPS10 MRPS12 MRPS16 MRPS17 MRPS18A MRPS18C MRPS22 MRPS30 MRPS33 MRPS35 MRPS5 MRPS7 MRRF MRTO4 MSANTD3 MSH2 MSH6 MSI2 MSL3B MSMO1 MST1R MSX2 MTA3 MTBP MTCH2 MTERF3 MTF2 MTFMT MTFP1 MTFR1 MTFR2 MTHFD1 MTHFD1L MTHFD2 MTIF2 MTX2 MUC1 MXD1 MYB MYBL2 MYCBP MYEOV MYO19 MYO5B MZT1 NAA15 NAA20 NAA50 NAB1 NACC1 NAE1 NAGS NANS NAP1L4 NAPRT NARF NASP NAT1 NAT10 NCAPD2 NCAPD3 NCAPG NCAPG2 NCAPH NCAPH2 NCBP1 NCBP2 NCEH1 NDC1 NDC80 NDE1 NDRG1 NDUFA6 NDUFA8 NDUFA9 NDUFAB1 NDUFB2 NDUFB3 NDUFB4 NDUFB9 NDUFS1 NDUFS2 NDUFS3 NDUFS6 NECTIN1 NEIL3 NEK2 NELFA NELFCD NEMP1 NEMP2 NET1 NETO2 NFATC2IP NFE2L3 NFS1 NFXL1 NFYA NGEF NHP2 NIF3L1 NIP7 NIPA1 NIPA2 NIT2 NKPD1 NKRF NKX3-1 NLN NMB NMD3 NME1 NMI NMT1 NMU NOCT NOL10 NOLC1 NONO NOP10 NOP16 NOP2 NOP58 NPAS2 NPC1 NPM3 NQO1 NR1D1 NR2C2AP NR2F6 NRAS NRM NSD2 NSDHL NSMCE2 NSUN2 NT5C3A NT5E NTAQ1 NTF4 NUBPL NUCLEOLIN NUDCD1 NUDCD2 NUDT1 NUDT15 NUDT19 NUDT21 NUDT5 NUDT8 NUF2 NUFIP1 NUP107 NUP155 NUP205 NUP37 NUP50 NUP54 NUP58 NUP62 NUP62CL NUP85 NUP93 NUSAP1 NUTF2 NXT1 OAS1 OAS2 OAS3 OASL OBI1 OCIAD2 ODF2 OGFOD1 OIP5 OPA1 OPLAH OPN3 OR2B6 OR7G3 ORC1 ORC2 ORC4 ORC6 ORMDL2 OSBPL10 OSBPL3 OSER1 OTUB1 OTUB2 OTUD6B OTULIN OTX1 OVOL1 OVOL2 OXSR1 P2RY2 P4HA1 PA2G4 PABIR2 PABIR3 PABPC1 PADI3 PAFAH1B3 PAICS PAIP1 PAK1 PAK4 PAK6 PALB2 PALS1 PANK1 PANK3 PANX1 PAQR4 PARD6B PARG PARK7 PARN PARP1 PARP2 PARP4 PARPBP PATL1 PAX9 PAXIP1 PBDC1 PBK PCDH1 PCLAF PCNA PCSK6 PCSK9 PDAP1 PDCD10 PDCD11 PDCD2L PDCD5 PDCD6 PDHX PDIA3 PDIA4 PDIA6 PDK1 PDRG1 PDS5A PDSS1 PDZD11 PEDS1 PERP PEX13 PFDN2 PFDN4 PFDN6 PFKP PGAM1 PGAM5 PGD PGK1 PGRMC1 PHACTR3 PHB1 PHEX PHF14 PHF19 PHF5A PHF6 PHKA1 PHLDA2 PI4K2B PIEZO1 PIF1 PIGA PIGG PIGU PIGW PIGX PIK3CB PIMREG PIP4K2C PIR PITX1 PKM PKMYT1 PKP1 PKP2 PKP3 PKP4 PLA2G4F PLAA PLAAT2 PLAAT3 PLAC1 PLAGL2 PLAUR PLCB3 PLCXD1 PLCXD2 PLEK2 PLEKHA8 PLEKHB2 PLEKHG6 PLGRKT PLK1 PLK4 PLOD3 PLP2 PLS1 PLXNA1 PMAIP1 PMS2 PNPO PNPT1 POC1A POF1B POLA1 POLA2 POLB POLD2 POLD3 POLD4 POLE POLE2 POLE3 POLE4 POLQ POLR1A POLR1F POLR1G POLR1H POLR2D POLR2H POLR2K POLR3G POLR3K POMP PON2 POP1 POP4 POP7 POT1 POU4F2 PPA1 PPARG PPAT PPFIA1 PPIA PPID PPIH PPIL1 PPIL3 PPM1G PPM1N PPME1 PPP1CA PPP1R13L PPP1R14B PPP1R15B PPP1R1C PPP1R7 PPP2R2A PPP2R2C PPP3R1 PPP4C PPP4R1 PPP6R3 PRAME PRAP1 PRC1 PRDX1 PRELID1 PRELID2 PRELID3B PREP PRICKLE3 PRIM1 PRIM2 PRKCI PRKDC PRMT3 PRMT5 PRODH PROSER3 PRPF4 PRPF40A PRPS2 PRR11 PRR13 PRR15 PRRG4 PRSS12 PRXL2B PSAT1 PSEN1 PSMA1 PSMA2 PSMA3 PSMA4 PSMA5 PSMA6 PSMA7 PSMB1 PSMB2 PSMB3 PSMB4 PSMB5 PSMC1 PSMC2 PSMC3 PSMC3IP PSMC4 PSMC6 PSMD1 PSMD10 PSMD11 PSMD12 PSMD13 PSMD14 PSMD2 PSMD3 PSMD4 PSMD5 PSMD7 PSMD8 PSME2 PSME3 PSME4 PSMG1 PSMG3 PSRC1 PTBP3 PTDSS1 PTGES PTGES3 PTGS2 PTK2 PTK6 PTMA PTPMT1 PTPN14 PTPN4 PTPRE PTPRR PTTG1 PUDP PUF60 PUS7 PVR PXMP4 PYCARD PYCR1 PYCR3 PYGB QPCTL QTRT2 R3HDM1 RAB10 RAB11A RAB22A RAB25 RAB27B RAB38 RAB5IF RAC1 RACGAP1 RAD1 RAD18 RAD21 RAD23A RAD51 RAD51AP1 RAD54B RAD54L RAE1 RAET1L RALA RALBP1 RALGPS2 RALY RAN RANBP1 RANGAP1 RAP1GDS1 RARS1 RBBP5 RBBP7 RBIS RBL1 RBM15 RBM28 RCC2 RCCD1 RCE1 RCN2 RCOR1 RDM1 RECQL4 REEP3 REEP4 RFC2 RFC3 RFC4 RFC5 RFWD3 RFX8 RGS20 RHBDL2 RHEB RHNO1 RHOC RHOD RHOF RHPN2 RIBC2 RIF1 RIPK2 RIPPLY3 RMC1 RMDN1 RMI1 RMI2 RMND5A RNASEH1 RNASEH2A RNF145 RNF149 RNF168 RNF181 RNF26 RNFT2 RNPEP ROMO1 RPA3 RPE RPIA RPL19 RPL26L1 RPL27 RPL36A RPL39L RPL8 RPN1 RPN2 RPP25 RPP38 RPP40 RPS6KA1 RPS6KA4 RRAS2 RRM1 RRM2 RRP15 RRP1B RRP36 RSPH3 RSRC1 RTCA RTEL1 RTKN2 RUVBL1 RUVBL2 S100A10 S100A11 S100A14 S100A16 S100A2 S100A3 S100A4 S100A6 S100P SAAL1 SAC3D1 SACK1A SACK1B SACK1D SACK1H SAE1 SAMD1 SAMD12 SAMD4B SANBR SAPCD2 SARS2 SASS6 SBNO1 SCD SCNM1 SCRIB SDC1 SDC4 SDE2 SDF2 SDHAF4 SDHB SDR16C5 SEC61G SELENOI SEMA4B SEMA7A SENP2 SEPHS2 SERBP1 SERINC2 SERPINB13 SERPINB2 SERPINB3 SERPINB5 SERTAD3 SET SETD9 SF3A3 SF3B3 SF3B6 SFMBT1 SFN SFR1 SFT2D2 SFXN1 SGO1 SGO2 SGPP2 SH2D3A SH2D4A SH3BP1 SH3KBP1 SH3RF2 SH3TC2 SHARPIN SHCBP1 SHKBP1 SHMT2 SIAH2 SIGMAR1 SIM2 SINHCAF SIRT7 SIX2 SIX4 SKA1 SKA2 SKA3 SKP2 SLBP SLC16A1 SLC16A13 SLC16A3 SLC16A5 SLC19A1 SLC1A5 SLC20A1 SLC25A13 SLC25A43 SLC27A2 SLC29A2 SLC2A1 SLC30A6 SLC31A1 SLC35A2 SLC35B1 SLC35D4 SLC35F2 SLC38A1 SLC39A11 SLC39A4 SLC39A9 SLC44A5 SLC50A1 SLC52A2 SLC52A3 SLC5A3 SLC5A5 SLC5A6 SLC67A1 SLC67A2 SLC68A1 SLC6A7 SLC71A2 SLC7A1 SLC7A11 SLC7A5 SLC7A6OS SLC9A7 SLCO4A1 SLF1 SLFN13 SLIRP SLPI SMC2 SMC4 SMC6 SMCO2 SMIM15 SMNDC1 SMOX SMPD4 SMS SMUG1 SMURF1 SMYD5 SNAP29 SNRNP25 SNRPA SNRPA1 SNRPB SNRPB2 SNRPC SNRPD1 SNRPD2 SNRPD3 SNRPE SNRPF SNRPG SNW1 SNX12 SNX5 SNX7 SNX8 SOD1 SORD SOWAHC SOX11 SPAG1 SPAG5 SPC24 SPC25 SPDEF SPDL1 SPICE1 SPIN4 SPINDOC SPINT1 SPINT2 SPIRE2 SPMIP3 SPOCD1 SPRTN SPTLC2 SPTSSB SQLE SQOR SRC SRCAP SRD5A1 SRP68 SRPK1 SRRD SRRM5 SRXN1 SSB SSBP1 SSH3 SSRP1 ST14 ST6GALNAC1 STAMBP STAMBPL1 STARD4 STAU1 STEAP3 STIL STIP1 STK26 STK3 STK39 STMN1 STPG1 STPG4 STRIP2 STRN STT3A STX6 STYK1 SUGT1 SULT1B1 SUMO1 SUN1 SUPT16H SUPV3L1 SUV39H1 SUV39H2 SUZ12 SYAP1 SYPL1 SZT2 TACC3 TACSTD2 TADA2A TAF1A TAF1B TAF1D TAF4 TAF6 TAF9 TAGLN2 TALDO1 TAP1 TARS1 TARS2 TAS2R10 TATDN1 TAX1BP1 TBC1D31 TBC1D7 TBCE TBL1XR1 TCEA1 TCERG1 TCF19 TCF3 TCOF1 TDP1 TEDC1 TEDC2 TESMIN TET3 TEX30 TFAM TFAP2A TFAP2C TFDP1 TFG TFR2 TFRC TGFA TGFBI TGIF1 THEM6 THOC3 THUMPD3 TICRR TIGD2 TIMCC TIMELESS TIMM17A TIMM17B TIMM8A TIMM8B TIMMDC1 TINAGL1 TIPIN TJP3 TK1 TKT TLCD1 TM4SF20 TM9SF4 TMA16 TMC7 TMCC1 TMCO1 TMEM123 TMEM126A TMEM161B TMEM170A TMEM171 TMEM177 TMEM184B TMEM185B TMEM186 TMEM209 TMEM250 TMEM267 TMEM270 TMEM33 TMEM38A TMEM41A TMEM41B TMEM44 TMEM45B TMEM54 TMEM68 TMEM69 TMEM79 TMEM81 TMOD3 TMPO TMPRSS4 TMSB10 TMSB15A TNFRSF10A TNFRSF10B TNFRSF21 TNIK TNNC2 TNNT1 TNS4 TOMM34 TOMM40 TOMM5 TOMM6 TOMM70 TONSL TOP1 TOP1MT TOP2A TOP6BL TOPBP1 TOR1AIP2 TOR4A TP53BP2 TP53I11 TP53RK TPD52L2 TPI1 TPM3 TPR TPRKB TPX2 TRAF2 TRAF4 TRAF7 TRAIP TRERF1 TRIB3 TRIM11 TRIM14 TRIM15 TRIM16 TRIM59 TRIM7 TRIP13 TRMT5 TRMT6 TROAP TSFM TSG101 TSLIG2 TSPAN1 TSPAN5 TTC32 TTC7A TTC9C TTF2 TTI1 TTK TTLL12 TTLL4 TTPAL TUBA1B TUBA1C TUBA4A TUBB TUBB4B TUBG1 TUBGCP4 TUFT1 TXN TXNDC9 TYMS TYW2 TYW5 UBA2 UBA6 UBAC1 UBALD2 UBE2A UBE2C UBE2D1 UBE2E3 UBE2K UBE2L3 UBE2S UBE2T UBE2V1 UBE2V2 UBE2Z UBE3C UBE3D UBFD1 UBQLN1 UBXN2A UCHL3 UCHL5 UCK2 UEVLD UFD1 UGT1A6 UGT8 UHMK1 UHRF1 ULBP2 ULBP3 UMPS UNG UPF3B UPK2 UPK3B UPP1 UQCRH UQCRHL UQCRQ USP1 USP10 USP18 USP31 USP37 USP39 USP43 USP6NL UTP11 UTP25 UTP4 UTP6 VANGL1 VAPB VASP VAV2 VBP1 VCF1 VDAC1 VDAC2 VEGFA VGLL1 VKORC1L1 VMA12 VMA21 VPS25 VPS35 VRK1 VRK2 VTI1A WARS1 WBP11 WDHD1 WDR12 WDR38 WDR4 WDR43 WDR53 WDR54 WDR62 WDR70 WDR75 WDR76 WDR77 WEE1 WFDC10B WFDC3 WNK1 WNT7B WSB2 XPNPEP3 XPO1 XPO4 XPO5 XPOT XRCC2 XRCC3 XRCC4 XRCC5 XYLB YARS2 YBX1 YDJC YEATS2 YES1 YKT6 YOD1 YRDC YTHDF1 YWHAB YWHAZ YY1 ZBED2 ZBED4 ZBTB34 ZBTB35 ZC3H8 ZDHHC13 ZDHHC16 ZDHHC20 ZDHHC23 ZDHHC5 ZDHHC9 ZFP64 ZGRF1 ZIC2 ZIC5 ZMYND19 ZNF121 ZNF143 ZNF165 ZNF185 ZNF217 ZNF273 ZNF274 ZNF28 ZNF280C ZNF281 ZNF296 ZNF341 ZNF367 ZNF440 ZNF473 ZNF488 ZNF511 ZNF57 ZNF695 ZNF7 ZNHIT3 ZNRF1 ZP3 ZPR1 ZW10 ZWILCH ZWINT
Column: jciinsight-10-174264-s248.xlsx-Table_S5-Unnamed_16

Genes (777): ABCA12 ABCC1 ABHD3 ACBD3 ACP6 ACSL3 ACTB ACTL6A ACTN4 ACTR3 ADAM8 ADAM9 ADAP1 ADM ADORA2B ADSS2 AFG2A AGFG1 AGPAT5 AGPS AGR2 AHSA1 ALDOA AMIGO2 ANKLE2 ANKRD22 ANKRD27 ANLN ANO1 ANP32E ANXA2 ANXA3 AP1S3 AP2B1 APOL1 AREG ARF6 ARHGAP11A ARL6IP1 ARL6IP6 ARPC2 ARPC3 ARPC5L ASAP2 ASPH ASPHD2 ASPM ATAD2 ATG16L1 ATIC ATL3 ATP2C1 AURKA B3GNT3 B3GNT5 B4GALT5 BAIAP2L1 BAK1 BARD1 BAX BAZ1A BCAR3 BCL2L1 BIK BLM BLZF1 BMAL2 BPNT1 BRCA1 BRCA2 BRIP1 BTBD10 BUB1 BUB1B BUB3 BUD31 BZW1 BZW2 C19orf33 C1GALT1 C1orf116 C5orf34 CA9 CANT1 CAPRIN1 CAPRIN2 CAPZA1 CASP10 CASP3 CASP8 CBLC CBX3 CCL20 CCNA2 CCNB1 CCNB2 CCNE1 CCT5 CD109 CD2AP CD47 CD55 CD58 CDA CDC123 CDC20 CDC23 CDC25B CDC25C CDC6 CDC7 CDC73 CDCA2 CDCA4 CDCA7 CDCA8 CDCP1 CDH3 CDK1 CDK2 CDK7 CDKN3 CDS1 CEACAM1 CELSR1 CENPE CENPF CENPI CENPK CENPL CENPN CENPW CEP55 CEP72 CFL1 CGN CHEK1 CHML CHMP2A CHRNA5 CIAPIN1 CIP2A CKAP2 CKAP2L CKAP5 CKS1B CKS2 CLDN12 CLDN4 CLIC1 CLIC3 CNIH4 CNNM4 CNOT6 COG4 COL7A1 COP1 CORO2A COXFA4L3 CPAP CPOX CPSF3 CRABP2 CREG2 CRIP1 CSTB CSTF2 CTNNBL1 CTSA CXorf38 CYB5B CYRIB DARS2 DBF4 DEPDC1 DEPDC1B DGUOK DHCR7 DHFR DHX8 DIAPH1 DIAPH3 DIP2B DKK1 DLG1 DLG5 DLGAP5 DNAJA4 DNAJC9 DNASE1L1 DNM1L DNMT1 DNTTIP1 DPP3 DPY19L1 DR1 DSCC1 DSG3 DSN1 DTL DTX3L DTX4 DTYMK DUS4L DUSP11 DYNLT1 E2F7 E2F8 EBP ECT2 EFNA4 EFNB2 EGLN3 EHF EIF2AK2 EIF4A3 EIF4E2 EIF6 EIPR1 ELF4 ELOC ELOVL6 EMG1 ENO1 ENO2 EPHA2 EPHX4 EPPK1 ERCC6L EREG ERI1 ERMP1 ETHE1 EXOC1 EXPH5 EZH2 FA2H FADD FAM111B FAM81A FAM91A1 FANCA FANCD2 FANCI FAR2 FBXO45 FDPS FERMT1 FGFBP1 FHDC1 FIGNL1 FIRRM FLNB FMN1 FOXM1 FRMD5 FSAF1 FSCN1 FUT8 FXYD3 FXYD5 G3BP2 GAD1 GALE GALNT12 GALNT3 GALNT6 GAPDH GART GDPD3 GEN1 GFUS GINS1 GINS3 GIPC1 GJB3 GJB6 GPD2 GPR87 GPRC5A GPSM2 GRHL1 GSDMB GSS GSTO1 GTF2E1 GTF2H3 GTF2IRD1 GYS1 H1-5 H2AC6 H2BC21 H2BC5 H4C8 HARS2 HAUS8 HAVCR1 HCCS HDAC1 HDGF HDIP1 HELLS HK1 HK2 HMGB2 HMGCS1 HMGXB4 HMMR HNRNPAB HOXA13 HOXB7 HOXB9 HPGD HPS3 HPSE HRH1 HTATIP2 IBSP ID1 IDH1 IFI27 IFITM1 IFT56 IGF2BP2 IGF2BP3 IL1A IL1R2 IL1RAP IL1RN IL20RB INAVA IRAK2 IRF6 ISG15 ITCH ITGA2 ITGA3 ITGA6 ITGB4 ITPR3 IWS1 JOSD1 JPT1 JRKL JUP KCNK1 KCNN4 KCTD5 KDELR3 KHDRBS1 KIF11 KIF14 KIF15 KIF18A KIF20A KIF23 KIF2C KIF4A KLF5 KNTC1 KPNA1 KPNA2 KPNA4 KRAS KRT15 KRT16 KRT18 KRT19 KRT6A KRT6B KRT7 KRT8 KYNU LAD1 LAMA3 LAMB3 LAMC2 LASP1 LDHA LEMD1 LETM2 LGALS3 LGALS3BP LIPH LMNB1 LMNB2 LPAR5 LPCAT1 LRP8 LRRC1 LSG1 LY6E LYPD3 MACC1 MACROH2A1 MAD2L1 MAL2 MALL MAP2K1 MAP4K4 MAPK6 MASTL MBOAT2 MCM10 MCM2 MCM3 MCM4 MCM6 MCM8 MELK MET METTL8 MFSD6 MGAT4B MICAL2 MITD1 MKI67 MLPH MMP12 MNAT1 MND1 MOCOS MPHOSPH6 MPZL3 MREG MRPS35 MSH2 MST1R MSX2 MTBP MTFMT MUC1 MXD1 MYEOV NAB1 NAP1L4 NARF NCAPD2 NCAPG NCAPG2 NCAPH NCBP2 NCEH1 NDC80 NDE1 NDRG1 NEIL3 NEK2 NET1 NETO2 NFE2L3 NIF3L1 NIPA2 NLN NMI NMT1 NMU NPC1 NQO1 NSDHL NSUN2 NT5E NUF2 NUP107 NUP155 NUP205 NUP37 NUP62CL NUP85 NUP93 NUSAP1 OAS1 OAS2 OAS3 OASL OCIAD2 OGFOD1 OIP5 OPN3 ORMDL2 OSBPL10 OSBPL3 OTUD6B OXSR1 P2RY2 PABIR2 PABIR3 PABPC1 PAICS PAK1 PALB2 PANX1 PARN PARP4 PATL1 PBK PCDH1 PCLAF PCNA PCSK6 PDCD10 PERP PFKP PGK1 PHACTR3 PHF14 PHF19 PHLDA2 PKM PKP3 PLAAT3 PLAUR PLEK2 PLEKHB2 PLK4 PLOD3 PLS1 PLXNA1 PMAIP1 POF1B POLB POLE2 POLQ POLR1F PON2 PPARG PPFIA1 PPME1 PPP1R13L PPP1R1C PPP3R1 PPP4C PPP4R1 PRC1 PRDX1 PRIM2 PRKCI PRPF40A PRR13 PRR15 PRRG4 PSEN1 PSMA1 PSMA3 PSMA4 PSMA5 PSMB3 PSMC4 PSMD1 PSMD11 PSMD14 PSMD2 PSMD4 PSMD7 PSMD8 PSMG3 PSRC1 PTGES PTGES3 PTGS2 PTK6 PTPN14 PTPRE PTPRR PTTG1 PYGB RAB10 RAB11A RAB22A RAB25 RAB27B RAB38 RAC1 RACGAP1 RAD18 RAD21 RAD51 RAD51AP1 RAD54B RAD54L RAE1 RALA RALBP1 RBBP5 RCC2 REEP3 REEP4 RHBDL2 RHOC RHOF RHPN2 RIF1 RIPK2 RMC1 RNF145 RNF149 RPA3 RPE RPL39L RPN1 RRM2 RTKN2 S100A10 S100A11 S100A14 S100A16 S100A2 S100A4 S100A6 S100P SACK1A SACK1B SACK1D SACK1H SAE1 SAMD12 SANBR SASS6 SDC1 SDR16C5 SERINC2 SERPINB2 SERPINB3 SERPINB5 SFN SFT2D2 SFXN1 SGPP2 SH2D4A SH3KBP1 SHCBP1 SIM2 SINHCAF SLC16A1 SLC16A5 SLC20A1 SLC25A13 SLC2A1 SLC35A2 SLC35F2 SLC39A11 SLC5A3 SLC7A11 SLCO4A1 SLFN13 SLPI SMC2 SMC4 SMC6 SMS SMURF1 SNRPA SNRPB SNRPD1 SNRPG SNX7 SORD SPAG1 SPAG5 SPC25 SPDEF SPIN4 SPINT2 SPOCD1 SPTLC2 SQLE SQOR ST14 ST6GALNAC1 STAMBPL1 STARD4 STIL STK3 STK39 STMN1 STX6 STYK1 SUMO1 SUN1 TACC3 TACSTD2 TAF1A TAGLN2 TALDO1 TAP1 TAX1BP1 TBL1XR1 TFAP2A TFRC TGFA TGFBI TGIF1 TIMELESS TIMM17A TJP3 TLCD1 TMC7 TMCC1 TMEM123 TMEM171 TMEM184B TMEM44 TMEM45B TMEM54 TMOD3 TMPRSS4 TMSB10 TNFRSF10A TNFRSF10B TNFRSF21 TNIK TNS4 TOP2A TOP6BL TOPBP1 TP53BP2 TPD52L2 TPI1 TPX2 TRIM14 TRIM15 TRIM16 TRIM59 TRIP13 TSG101 TSPAN1 TSPAN5 TTC7A TTC9C TTF2 TTK TTLL12 TUBA1C TUBA4A TUBB TUFT1 TXN TXNDC9 TYMS UBA6 UBE2A UBE2C UBE2D1 UBE2K UBE2S UBE2T UBE2Z UEVLD UHMK1 UPP1 USP18 USP6NL UTP6 VANGL1 VASP VGLL1 VKORC1L1 VRK1 WDHD1 WDR12 XPO1 XRCC4 XRCC5 YOD1 YTHDF1 YWHAB YWHAZ ZBED2 ZDHHC13 ZDHHC20 ZDHHC5 ZNF185 ZNF217 ZNF274 ZNRF1 ZWILCH ZWINT
Column: jciinsight-10-174264-s248.xlsx-Table_S5-Unnamed_17

Genes (400): ABCC1 ABCC5 ABR ACTN4 ACTR3 ADAM17 ADAM28 ADAM8 ADAP1 AGR2 AHNAK2 ALOX5 ANKLE2 ANKRD11 ANKRD27 ANXA1 ANXA11 ANXA2 ANXA3 AP2B1 AP3M2 APOBEC3C ARAP3 ARHGAP26 ARPC2 ASAP2 ASNS ATP7A B3GNT3 B4GALT5 BACE2 BATF BCAS1 BHLHE41 BIK BIRC3 BLM BSPRY BZW2 C1GALT1 C1orf116 C2CD3 CA9 CACNB3 CANT1 CAPG CAPN2 CAPRIN2 CAST CCL20 CCNB1 CCNB2 CCNG2 CDC20 CDC42BPA CDC42BPB CDC42SE1 CDC7 CDCP1 CDH3 CDR2L CDS1 CEACAM6 CENPF CEP164 CEP55 CFL1 CHKA CKAP5 CKS2 CLDN4 CLIC1 CLIC3 CLN8 COL16A1 COL1A1 COL3A1 COL4A2 COL5A1 COL5A2 COL6A3 CRIP1 CTSE CTTN DAPP1 DKK1 DLG5 DNASE1L1 DSN1 DTL DUOX2 E2F8 EFNA5 EFNB2 EHF EIF6 ELF3 ELF4 ENC1 ENO2 EPB41L1 EPHA2 EPS8L1 EPS8L2 ERBB2 EXOC1 EZH2 F3 FA2H FAM111A FANCI FAP FAT1 FERMT1 FGD6 FHL2 FKBP10 FKBP9 FLNA FLNB FUT3 FUT8 FXYD3 FXYD5 GALNT11 GALNT3 GCNT3 GDI1 GDPD3 GINS1 GIPC1 GJB3 GNA15 GPR35 GPRC5A GSDMB GTF2IRD1 GYS1 HDAC1 HDGF HELLS HIP1R HK2 HMGB2 HMMR HS3ST1 HSPB1 IFI27 IFNGR2 IGBP1 IGF1R IGF2BP2 IL18 IL22RA1 IMPDH2 INF2 INPP4B INPP5F IQCE IQGAP1 ISG15 ISLR ITGA2 ITGA3 ITGB4 ITGBL1 ITPR3 JRKL JUP KCNK1 KCNN4 KHDRBS1 KIF15 KIF2C KLF5 KLF7 KLHL3 KLK10 KPNA2 KRAS KRT16 KRT18 KRT19 KRT7 KRT8 LAD1 LAMA3 LAMB3 LAMC2 LARS1 LASP1 LCN2 LGALS1 LGALS3 LGALS4 LIF LIMA1 LOXL2 LPCAT4 LPP LRP8 LRRFIP1 LY6E MALL MAP4K4 MBOAT2 MCM6 MED1 MELK MICALL2 MLPH MMP1 MMP7 MSLN MST1R MTMR11 MTMR2 MUC1 MUC13 MVP MXRA5 MYOF NCAPD2 NCAPG NCOA3 NDE1 NDRG1 NEK2 NET1 NMU NOD1 NQO1 NT5DC2 NUSAP1 OAS3 OSBPL10 OSBPL3 OXSR1 PABPC1 PACS2 PACSIN2 PARP12 PBK PCDH7 PCGF3 PDGFA PDZK1IP1 PEA15 PFKP PHLDA2 PHLDA3 PIK3C2B PKM PKP3 PLAG1 PLAU PLAUR PLEK2 PLK4 PLOD3 PLXDC1 PLXNA1 PMAIP1 PMEPA1 PML PNMA1 POLQ POSTN PPL PPME1 PPP1R13L PRC1 PRKCI PRPF40A PRR13 PRSS3 PTK6 PTK7 PTPRH PTTG1 PTTG1IP PYGB RAB25 RABGAP1L RAC1 RACGAP1 RALA RALBP1 RBM41 RELB RFX5 RGS10 RHBDF1 RHOC RHOF RIPK2 RPL22 RRAGC RRM2 RTP4 S100A10 S100A11 S100A13 S100A14 S100A6 S100P SAFB2 SAMD9 SCNN1A SERPINB5 SERPINH1 SFN SFXN3 SGSM2 SH2D4A SH3BGRL3 SH3PXD2A SH3YL1 SKIL SLC20A1 SLC35F2 SLC37A1 SMAD3 SMARCA4 SMS SNX27 SOX4 SPINT2 ST14 STIL STK24 STK39 STMN1 STX6 SULF1 TACC3 TACSTD2 TAF1C TAGLN2 TAP1 TCIRG1 TES TFCP2L1 TFF1 TFF2 TGIF1 THBS2 TJP3 TM4SF1 TMC5 TMC6 TMEM184B TMEM43 TMEM87A TMPRSS3 TMPRSS4 TMSB10 TNFRSF21 TOP2A TOP6BL TOPBP1 TPCN1 TPM2 TPM4 TPX2 TRAK1 TRIM29 TRIO TRIP10 TSPAN1 TSPAN15 TSPAN5 TSPO TTK TUBA1C TUBA4A TUFT1 UBAP2L UBC UBE2C UBE2Z USH1C VASP VCAN VCL VDR VEZT VILL WDR6 WFDC2 XPO1 YWHAZ ZDHHC13 ZDHHC7 ZMYND8 ZNF185 ZNF211 ZNF224 ZNF532 ZWINT
Column: jciinsight-10-174264-s248.xlsx-Table_S6a-Table_S6a_Consistent_genes_that_overlapped_with_genes_differentially_expressed_in_liver_metastasis_in_2_datasets_GSE71729_and_GSE19279

Genes (315): ABAT ABCA5 ABCC2 ABLIM3 ACACB ACADL ACADM ACADSB ACAT1 ACO1 ACOX2 ACOX3 ACSM3 ADAMTSL3 ADCY9 AGA AKAP7 ALAD ALDH1L1 ALDH3A2 ALDH5A1 ALDH6A1 ALDH9A1 ALPL ANKRD46 AOX1 APBB1 AQP8 AQP9 ATG4A ATRN BACE1 BACH2 BCKDHB BCKDK BCL2L13 BNIP3 BTD C4BPB C5 C6 C6orf120 C7 CAT CCDC25 CCDC28A CCDC69 CCNC CD36 CDO1 CISH CLU CNTFR COBLL1 COMMD10 CP CPEB3 CPT2 CRADD CRELD2 CTH CTNS CTSG CXCL12 CYB5A CYP2C18 CYP2C9 CYP2E1 CYP39A1 DDC DECR1 DECR2 DERL2 DEXI DHCR24 DHCR7 DHTKD1 DIRAS3 DNAJB9 DNAJC12 DNAJC3 DNASE1L3 DPM3 DPT ECHDC3 EDNRB ELL2 ELOVL2 EPAS1 EPB41L4B EPHX1 EPHX2 EPOR ETFDH F10 F11 F7 F8 FAHD2A FAM184A FCN2 FCN3 FDX1 FGL1 FHIT FKBP11 FNDC3A FOXN3 FXN FZD4 GADD45G GALK1 GAMT GAS2 GATM GC GCLC GFRA1 GHR GLS2 GLYAT GNE GNMT GPD1 GPM6A GRB14 GSTA4 GSTZ1 HAAO HADH HADHA HADHB HAGH HAX1 HBB HBD HBQ1 HEBP1 HHEX HLF HOMER2 HPGD HPN HPS5 HSD17B4 HSD17B6 HSD17B8 HSDL2 HYI ICAM1 IDH1 IGFALS IL13RA1 IL1RAP IL6ST IMPA2 INSIG1 IQGAP2 ISCA1 ISOC1 KANK1 KAT2B KCNJ8 KCNN2 KLF11 KLF9 KLHDC2 KYNU LIPG LMAN1 LMBRD1 LPA LYRM1 LYVE1 MAN1A1 MAN1A2 MAN2A1 MAOA MARCO MASP2 MAT1A MCCC1 MCFD2 MLYCD MMRN1 MOCOS MOCS1 MOCS2 MPI MPP1 MSRA MT1M MTUS1 MYRIP N4BP2L1 NAGLU NDFIP1 NDRG2 NDUFS7 NMT2 NPL NPR1 NR1I2 NR5A2 NUCB2 NUPR1 OSTF1 P4HB PAPSS2 PBLD PBX3 PCCA PCCB PCK2 PCTP PDE2A PDE3B PDK2 PEMT PGBD5 PGM3 PGPEP1 PHGDH PID1 PIGH PLG PLTP PNRC1 PON3 PPARA PPIF PPP1R1A PPP2R1B PRDX3 PRDX4 PRKAR2B PSAT1 PSMF1 PTH1R PXMP2 QPRT RAMP3 RBP1 REV3L RFTN1 RGN RNF130 RPH3AL RUNDC3B RXRA SARDH SCCPDH SEC14L2 SEC23A SEC61B SEC63 SEL1L SERP1 SERPINA5 SERPINA6 SETBP1 SFT2D2 SGK1 SGMS1 SHPK SIL1 SLC1A1 SLC1A2 SLC1A4 SLC25A13 SLC25A15 SLC25A20 SLC25A4 SLC2A2 SLC33A1 SLC35C1 SLC37A4 SLC38A4 SLC39A14 SLC39A8 SLC43A1 SLC66A2 SLC6A1 SLC7A2 SLCO1B3 SNX3 SOCS2 SORD SPCS3 SRBD1 SRPRB SRPX SSR1 SUCLG1 SYNGR1 TENT5C TEX2 TMED2 TMOD1 TPD52L1 TPST2 TSPAN7 TSPYL1 TTC28 TXN2 TXNL1 UBXN8 USP16 VKORC1 VSNL1 WWOX XBP1 YIPF1 ZHX3 ZNF22
Column: jciinsight-10-174264-s248.xlsx-Table_S6a-Unnamed_1

Genes (372): ABCC3 ABHD17C ABHD2 ACAP2 ACBD3 ACSL5 ACTL6A ACTN4 ADAM28 ADAM9 ADAP1 AGR2 AGR3 AHNAK2 ALDOA ANKRD10 ANO1 ANTXR2 ANXA11 ANXA2 ANXA3 ANXA5 AP2B1 APOL1 AQP5 ARF4 ARPC1B ASAP2 ASPH ATL3 AXL B3GNT3 BACE2 BAIAP2L1 BCL2L1 BHLHE40 BROX BST2 BUD31 BZW1 C19orf33 CAMK2N1 CAPG CAPN1 CAPN2 CAPZA1 CAST CBLC CBX3 CCT5 CD109 CD2AP CD47 CD55 CD59 CD82 CD9 CDC42BPA CDC42BPB CDCP1 CEACAM5 CEACAM6 CETN2 CHMP2A CKS1B CLDN4 CLIC1 CLTB CNIH4 COL17A1 COPS7A COXFA4L3 CP CPD CPNE8 CRIP1 CSTB CTNNA1 CTSB CTSC CTSD CTSE CTTN CYB5B CYP2S1 DCBLD2 DGUOK DHRS9 DKK1 DNM2 DNTTIP1 DST DUSP6 DYNC1I2 DYNLL1 DYNLT1 DYNLT3 EFNA1 EFNB2 EGLN3 EHF EIF6 ELF3 EMG1 EMP2 ENC1 ENO1 ENO2 EPS8 EPS8L1 EPS8L2 ERBB2 F3 FAM114A1 FAT1 FERMT1 FHL2 FKBP9 FLNB FOXQ1 FSCN1 FTL FXYD3 GABRP GALE GALNT3 GAPDH GCNT3 GFUS GIPC1 GNAI2 GPRC5A GRN HDGF HK2 HOXB7 HS3ST1 HSPB1 HSPG2 HTATIP2 ID1 IDS IFI27 IFITM1 IGF2BP2 IGFBP3 IGFBP7 INF2 IRS1 ISG15 ITGA2 ITGA3 ITGA6 ITGB1 ITGB2 ITGB4 ITGB5 ITPR3 IVNS1ABP JUP KCNK1 KCNN4 KLF5 KLK6 KRT18 KRT19 KRT7 KRT8 LACTB2 LAD1 LAMA3 LAMB3 LAMC2 LAPTM4A LCN2 LDHA LEMD1 LGALS3 LGALS3BP LGALS4 LIPH LMO7 LPCAT4 LRRC1 LY6E LYZ MACC1 MAL2 MALL MBOAT2 MDK MET MGAT4B MGLL MLPH MMP28 MMP7 MPZL2 MRPS35 MSLN MTMR11 MUC1 MUC16 MUC4 MUC5B MVP MX1 MXRA5 MYEOV MYL12A MYL12B MYO1D MYO1E MYO6 MYOF NAPG NDRG1 NET1 NFE2L1 NNMT NQO1 NT5E OCIAD2 OPTN ORMDL2 PAK2 PARP4 PCDH1 PDLIM5 PDLIM7 PDZK1IP1 PERP PFKP PGK1 PHLDA1 PHLDA2 PHLDA3 PKM PKP3 PLAAT3 PLAC8 PLAT PLAU PLAUR PLEC PLEK2 PLEKHA5 PLIN3 PLOD3 PLS1 PLS3 PMEPA1 PON2 PPIC PPL PRR13 PSCA PSMA1 PSMB3 PSMD14 PTGES3 PTTG1IP PYGB QSOX1 RAB11A RAB25 RAC1 RALBP1 RAPH1 RASA1 REEP3 REXO2 RHOC RND3 RNF149 RNMT RPA3 RPN1 RRAS S100A10 S100A11 S100A13 S100A14 S100A16 S100A4 S100A6 S100P SAMD12 SAT1 SBNO2 SCCPDH SCNN1A SDC1 SDR16C5 SEPTIN10 SEPTIN9 SERINC2 SERPINA1 SESTD1 SFN SFTA2 SLC12A2 SLC20A1 SLC2A1 SLC44A1 SLC44A4 SLCO4A1 SLK SLPI SMAD3 SMS SNRPB SNRPD1 SNRPG SPATS2L SPINT2 SRD5A3 ST14 STING1 STK24 STK39 SULF2 SUMO1 SUN1 TACSTD2 TAGLN2 TAX1BP1 TFF1 TFF2 TFPI TGIF1 TGM2 TJP3 TM4SF1 TMC5 TMEM123 TMEM141 TMEM45B TMEM54 TMEM87B TMOD3 TMPRSS3 TMPRSS4 TMSB10 TNFRSF21 TNS4 TPI1 TPM4 TRIM29 TRIP10 TSC22D1 TSG101 TSPAN1 TSPAN15 TSPAN3 TSPAN8 TUBA1C TUBA4A TUBB TXN TXNDC9 UACA UHMK1 USH1C VAMP8 VNN1 VSIG2 WDR1 WFDC2 YAP1 YWHAZ ZG16B
Column: jciinsight-10-174264-s248.xlsx-Table_S6b-Table_S6b_CUGs_and_CDGs_that_overlapped_with_scRNA_seq_showed_in_Fig_5_from_liver_metastasis_met

Genes (64): ALKBH7 ANKRD11 AZGP1 BCAM BEX2 BTG1 CCND2 CHCHD5 CLDN3 COMTD1 CUTA DAP DPM3 DUSP16 EIF3J EIF4EBP1 FAM3B FKBP2 FOXO3 HADHA HDLBP HERPUD1 HM13 INSR LDHB LRP6 LRPAP1 MACROD1 MAP1LC3A NDUFB1 PAIP2 PCBP2 PEBP1 PHB2 PNPLA2 PNRC1 POLR2L PRDX4 PRSS3 PRXL2A RAMP1 REEP5 RPL15 RPL22 RPL29 RPL3 RPL36 RPS14 RPS9 RRBP1 SEC61A1 SEC63 SF1 SH3YL1 SNX3 SRP72 TAF10 TMED10 TMED2 UBE2B UBE2R2 VAMP2 WDR83OS ZNF524
Column: jciinsight-10-174264-s248.xlsx-Table_S6b-Unnamed_5

Paper: PMC11949049 (part 7 of 12)
